Paper: PMC12520804
Source: Rummagene, which extracts columns of genes from supplementary tables. Genes are given as human symbols even where the study used another organism, and not in the table's order.

Column: 6663471.f2.docx-0-Gene
Genes (11): MT-CO1, MT-CO2, MT-CO3, MT-ND1, MT-ND2, MT-ND3, MT-ND4, MT-ND5, MT-ND6, SEMA4D, TWF1
